Source: Rummagene, which extracts columns of genes from supplementary tables. Genes are given as human symbols even where the study used another organism, and not in the table's order.

Genes (35): CD55, CD40, TNFRSF1B, CDCP1, ITGA5, THBD, NECTIN1, SEMA7A, TLR2, SDC1, MRC1, CSF1R, CD34, HMMR, ADGRE5, TNFRSF21, ALK, TNFSF4, FCER2, CD24, SEMA4D, PVR, JAG1, IL6ST, ANPEP, CSF2RB, CD68, SIGLEC15, ITGAX, CD8B, FCGR1A, PLAUR, SDC2, CD200, CD36
Column: 41538_2026_711_MOESM3_ESM.xlsx-CD_genes-Suppl_Table_2_CD_genes_differentially_expressed_between_A_and_N_clones_Genes_selected_for_validation_by_FACS_are_marked_in_red

Genes (30): CSF1R, NECTIN1, CD8B, ANPEP, TNFRSF1B, CD55, TLR2, ALK, ITGAX, CDCP1, PLAUR, SDC2, THBD, SEMA7A, MRC1, SIGLEC15, TNFRSF21, ITGA5, SEMA4D, CD200, HMMR, CD68, CSF2RB, PVR, SDC1, CD36, CD40, IL6ST, JAG1, CD34
Column: 41538_2026_711_MOESM3_ESM.xlsx-CD_genes-Unnamed_1

Genes (11): CEBPA, ALPL, RPL4, CD36, PPARG, CD34, TOP2B, SOX9, LEP, FABP4, SOX5
Column: 41538_2026_711_MOESM6_ESM.xlsx-Sheet1-Suppl_Table_5_Detais_of_primers_used_for_qPCR_analyses

Paper: PMC12901004
